Gene lists read by software from the paper's tables and supplementary files (Rummagene). Names were converted to human gene symbols, whatever the organism studied; row order is not kept.

Genes (32): IFNG, ADM, AGTR1, SERPIND1, UTS2, FAS, KIR3DL3, BOK, TNF, IFNGR2, CYP11B2, EPHX1, PTGS2, S100B, AGT, F5, POMC, SCNN1B, CALCA, VEGFA, NOS3, DDAH1, GCM1, LEPR, IL10, ERVW-1, TAP1, CCN1, TAP2, ENG, MTHFR, HLA-G
Column: v1.xml-Table_3-GENE_SYMBOL

Genes (6): DDAH1, POMC, MTHFR, AGT, CALCA, PTGS2
Column: v1.xml-Table_4-Symbol

Paper: PMC5016246
